Paper: PMC10179549
Gene lists read by software from the paper's tables and supplementary files (Rummagene). Names were converted to human gene symbols, whatever the organism studied; row order is not kept.

Column: ijms-24-08334.nxml--Neighbour
Caption: 15 nearest neighbors of HMGB2, based on tissue RNA expression, are presented in the **Table 1**  Fifteen nearest neighbors of HMGB2 based on tissue RNA expression. Data are available online in The Human Protein Atlas [58]ORC1HJURPSPC24TFDP1ING3MCM2PCLAFDNAJC9CDCA5ATAD5CDC25ARFWD3E2F2CDT1CENPN
Genes (15): ORC1, ING3, DNAJC9, PCLAF, ATAD5, CDCA5, MCM2, E2F2, RFWD3, CDC25A, TFDP1, HJURP, CDT1, SPC24, CENPN
